Paper: PMC8781361
Gene lists read by software from the paper's tables and supplementary files (Rummagene). Names were converted to human gene symbols, whatever the organism studied; row order is not kept.

Column: 41065_2022_220_MOESM1_ESM.docx-0-Gene_symbols
Caption: the abnormal DNA methylation in the enhancer region is negatively correlated with gene expression (**Supplementary Table**)  Additional file 1: Supplement table. Lists of eDMR-gene pair predictions
Genes (153): SERPINA1, IDH2, CIBAR2, CDH13, SSBP3, NEDD9, PIGT, RMI2, ETV1, DLG5, FOLR1, TBPL2, TRPS1, STC2, IFI6, DAPK2, ADAMTS9, RRAGD, SPG7, SLC25A24, CMBL, TTC32, ENC1, CCL8, ACTG2, FOXL2, CLDN4, HABP2, ANKRD30A, PTPN14, IFFO2, SPRY1, PSEN2, ABHD2, HDAC4, HS6ST1, EXOC3L4, DRD3, AZIN1, NCKAP5, URB2, ANKRD2, C20orf141, RTN4R, APBB2, PTBP1, RPUSD4, TRIM62, COG4, SCCPDH, BOD1L1, SLC6A6, MN1, LRRC14B, ANKRD1, GRAMD1B, SFRP1, MSI2, TRAK2, KCTD4, RPL34, GJC1, ARID5B, ABCC12, SLC29A3, BCOR, OGFOD2, MAPKAPK2, FGD6, LRRC20, ASB2, MUC5AC, CDK6, IGFBP2, HJURP, PLB1, SORBS1, GALNT2, SMG6, CNGB1, MYLK, GPR33, RNASE7, CSTPP1, TNXB, AGAP1, AFAP1L2, KCNMB2, NXNL2, SGO1, ARHGEF28, SLC38A8, FPR3, LAMB3, RFPL4B, ANKRD11, NID2, CHIC2, EGFR, ENO4, CACNA2D1, CLTC, MATCAP2, CSF2, ARL4C, FOXO1, DAB2IP, THRB, TOR3A, TM4SF1, ZNF608, CPN2, TENM1, DENND2B, SPP1, FUT7, TOMM7, FGGY, FGF1, RGS10, TMEM163, ABCC4, NCEH1, NMNAT2, RAI14, RRM1, NCOR2, SNX8, CCDC82, CIB2, INMT, TPRG1, CITED2, CASP3, ACTR3, P2RY2, PARD3, TBC1D9, IFNLR1, STIM2, NOS1AP, SOWAHB, KLHL40, KATNIP, ATF7, VAMP3, XPR1, BTC, ZFP36L1, TIAM2, FBN2, MICAL2, JARID2
